Gene lists read by software from the paper's tables and supplementary files (Rummagene). Names were converted to human gene symbols, whatever the organism studied; row order is not kept.

Genes (35): ABCA2, ACP5, ADRB2, ARSB, ASAH1, CD68, CHIT1, CLN8, CREG1, CTSB, CTSS, EPDR1, FOXO3, FYCO1, GAA, GM2A, GNS, GRN, HYAL2, LRBA, MAPT, MITF, OSTM1, PINK1, PSAP, SIAE, SIDT2, SLC15A3, SLC36A1, STS, STX7, TFE3, TFEC, TM9SF1, UVRAG
Column: 41419_2019_1393_MOESM1_ESM.docx-1-Gene
Caption: tissue under obese conditions, we performed RNA sequence analysis of omental adipose tissue from **1**  Supplementary information

Genes (1259): A2M, AADACL3, ABCA2, ABCA6, ABCB1, ABCC8, ABCD2, ABCG2, ABHD17C, ABHD4, ACAN, ACAP1, ACBD5, ACKR5, ACMSD, ACP5, ACRBP, ACSM6, ACTC1, ACTL10, ACTN2, ACTR5, ACVR2A, ADA2, ADAM33, ADAP1, ADPRH, ADRA1A, ADRA2C, ADRB2, AFAP1L1, AFF2, AFF3, AFG1L, AGAP4, AGTR1, AHNAK, AJM1, AKAIN1, AKAP19, AKIRIN2, AKR1B1, AKR1B15, AKR1C2, AKR1C3, AKR7L, AKTIP, ALAD, ALDH1L2, ALDH4A1, ALOX15B, AMIGO2, AMN1, AMOT, AMPD3, ANGPT1, ANGPTL2, ANKFY1, ANKRD2, ANKRD30A, ANKRD40, ANKRD53, ANKRD54, ANKS1A, ANKS3, ANO2, ANO9, ANXA5, ANXA7, AOC2, AOPEP, APBA2, APBB2, APCDD1L, APOM, APPBP2, AQP9, ARHGAP31, ARHGAP35, ARHGDIG, ARHGEF37, ARHGEF39, ARHGEF6, ARID3C, ARL6IP5, ARMC2, ARPP19, ARSB, ARVCF, ASAH1, ASB16, ASCC1, ASPH, ASPRV1, ATF7IP, ATOSA, ATP1A2, ATP2A3, ATP6V1H, ATP9A, ATPSCKMT, ATXN7L1, ATXN7L2, AVIL, BANK1, BCAT2, BCL2L2, BEX5, BGLAP, BHMT2, BMAL2, BMP8A, BMPR1A, BPNT2, BRCA1, BTK, C10orf90, C12orf57, C12orf75, C1QB, C1QL1, C1QL3, C1QTNF6, C1orf198, C3orf49, C4BPA, C5AR2, C6, C8orf82, CA3, CA7, CA8, CACFD1, CACNA2D4, CACNB2, CAD, CADM4, CADPS, CALCOCO2, CALM1, CAPN12, CAPN9, CARD6, CARMIL2, CAV1, CAV2, CAVIN2, CBS, CBX6, CCDC125, CCDC141, CCDC142, CCDC150, CCDC170, CCDC69, CCDC74B, CCDC85A, CCDC85C, CCL21, CCL22, CCL5, CCNB3, CCNL2, CCNO, CCPG1, CCR2, CCR5, CCRL2, CCSAP, CCSER2, CD151, CD163, CD164, CD1B, CD2, CD247, CD300LB, CD36, CD3D, CD3E, CD68, CD72, CD74, CD86, CD8A, CD8B, CDADC1, CDCA4, CDCP2, CDH1, CDH2, CDHR2, CDK15, CDK20, CDK3, CDKN2B, CEL, CELF2, CENATAC, CEP104, CEP112, CEP57L1, CERS3, CES1, CFAP126, CFAP20DC, CFAP298, CFAP69, CFAP90, CFAP91, CFLAR, CHAF1A, CHCT1, CHDH, CHIT1, CHMP3, CHRDL1, CHRM4, CHST5, CILK1, CIMAP3, CIT, CKAP2, CLCN4, CLDN18, CLDN2, CLEC1A, CLK2, CLMP, CLN8, CLU, CMPK1, CMTR2, CNKSR1, CNN1, COBLL1, COL15A1, COL6A5, COQ4, CORO1C, CORO2A, CORO2B, CPEB3, CPED1, CPNE5, CPPED1, CREG1, CRLF1, CRTAC1, CRTAP, CRYAB, CRYGS, CSDE1, CSF2, CSRP1, CTIF, CTSB, CTSS, CTTNBP2, CTTNBP2NL, CUTC, CUZD1, CX3CL1, CXCL14, CXCR3, CYB5R3, CYFIP2, CYP2D6, CYP2D7, CYP4A22, CYP4B1, DAAM1, DACT1, DACT2, DACT3, DARS2, DBNDD1, DCK, DCSTAMP, DDX20, DDX56, DENND5A, DGCR8, DHDDS, DHRS9, DIP2B, DIP2C, DLG1, DLGAP2, DLL1, DMBT1, DMTN, DNAAF9, DNAJB4, DNAJB7, DNASE2B, DNM3, DOCK11, DOCK6, DOCK7, DOP1B, DPM2, DPT, DPYS, DRC9, DTX4, DUSP3, DYNC1H1, DYNC1LI2, E2F5, EAF2, ECM2, EEF1B2, EEF1D, EEF2K, EFCAB5, EHBP1, EHD2, EIF4E1B, ELF1, ELMO1, ELMO3, ELN, ELOVL6, EML5, ENOSF1, ENTPD5, EPB41, EPB41L1, EPB41L2, EPDR1, EPS15, ERAP1, ERICH1, ERICH2, ERV3-1, ESRP2, ESYT2, EVA1A, EVI2A, EXOC5, F2RL3, F7, FAAH2, FAM107A, FAM110D, FAM13A, FAM151A, FAM169A, FAM171A1, FAM185A, FAM216A, FAM53B, FAM76A, FAM89B, FANCG, FASLG, FAT2, FAU, FBL, FBLN2, FBXL17, FBXO31, FBXO42, FBXW7, FBXW9, FDXACB1, FGD2, FGD4, FGF12, FGL2, FHL1, FHOD3, FIZ1, FKBP7, FLACC1, FLT3, FMC1-LUC7L2, FMN1, FNBP1L, FNTB, FOXC2, FOXL2NB, FOXO3, FOXO4, FOXO6, FREM1, FRMD3, FRMD5, FSTL1, FTL, FUS, FUT1, FYCO1, FZD10, FZD4, GAA, GABRP, GAD1, GAL3ST1, GAL3ST3, GALNT15, GALNT17, GAS2, GASK1A, GASK1B, GCGR, GCK, GCNA, GDA, GDF10, GFAP, GFOD1, GHRL, GJC2, GLB1L2, GLCE, GLMN, GLP2R, GLS2, GLYAT, GLYATL1, GLYCTK, GM2A, GNA12, GNAI1, GNG2, GNG4, GNS, GOLGA8G, GORAB, GP5, GPLD1, GPM6A, GPR155, GPR160, GPR161, GPR183, GPR25, GPR37L1, GPR68, GPR83, GPSM1, GPT, GPX1, GRB14, GREM2, GRHL3, GRIN2B, GRIN2D, GRM2, GRN, GSDMB, GSN, GTPBP2, GUCY2C, GZMA, GZMM, H4C12, HAND1, HAUS5, HAUS7, HAVCR2, HBP1, HCAR1, HDAC9, HDGFL2, HEPACAM2, HEPHL1, HFE, HGH1, HIF3A, HIP1, HIPK2, HLA-DMA, HLA-DMB, HLA-DRA, HNMT, HNRNPA1, HORMAD2, HOXA11, HOXA7, HOXD11, HPD, HPS3, HPX, HSCB, HSPB7, HTR7, HYAL2, ICAM2, IFNE, IFNGR1, IGSF1, IGSF21, IL10RA, IL17RB, IMP3, IMPDH2, INAFM1, INHBB, INSL5, INSRR, INVS, IQSEC1, IRAG2, ITGA1, ITGA6, ITGB1, ITGB2, ITGB5, ITIH3, ITIH5, ITPK1, ITPR2, ITPRIP, ITPRIPL1, ITSN1, JADE1, JAK1, JCAD, JHY, JPH2, JPH3, KANK1, KANK4, KCNA2, KCNAB3, KCNB1, KCND2, KCNIP1, KCNK15, KCNK5, KCNQ1, KCNV2, KCTD21, KCTD9, KDF1, KHDRBS3, KIAA1217, KIF12, KIF13A, KIF13B, KIF16B, KIF1C, KIF22, KIF3B, KIF5B, KIR3DL1, KIRREL1, KLC3, KLF13, KLF7, KLF9, KLHL24, KLHL27, KLHL36, KLHL41, KLHL5, KLK14, KPNA7, KRTDAP, L3MBTL2, LAMB2, LAMC1, LARGE1, LAT, LBH, LCK, LCMT2, LDB1, LDLRAD4, LEP, LHCGR, LILRB4, LIMCH1, LIMD1, LIME1, LINGO1, LIPH, LNPEP, LNPK, LNX1, LRBA, LRCH1, LRCOL1, LRP1, LRRC15, LRRC25, LRRC3, LRRC39, LRRC57, LRRC75B, LRRK1, LRRN3, LSM7, LTBP2, LYRM7, LYZ, M1AP, MAGED4, MAGED4B, MAN1A1, MAN1A2, MAP2K1, MAP3K20, MAP4, MAP7, MAPT, MARCKS, MARK1, MARVELD3, MASP1, MAST4, MAT1A, MB, MBNL1, MBNL2, MCAT, MCF2L, MDFIC, MDH1, MDK, ME1, MEGF8, MEIOC, MERTK, METAP1D, MEX3A, MFSD6, MGAT5, MGLL, MGST1, MID1, MIIP, MITF, MLLT1, MLLT3, MMD, MMP17, MMP28, MMP9, MMRN1, MOCS3, MOK, MORC4, MORN1, MPZ, MRC1, MRGPRF, MRO, MS4A4A, MS4A4E, MS4A6A, MS4A6E, MS4A7, MSR1, MSRB3, MTMR12, MTSS1, MTURN, MUTYH, MXD3, MYH3, MYO18A, MYO1C, MYO1H, MYO6, MYOCD, MYOM1, MYORG, MYOT, MYOZ1, MYRFL, MZF1, N4BP3, NAALAD2, NAALADL2, NAP1L3, NAT14, NCAM2, NCBP3, NCKAP1L, NCOA5, NDRG1, NDRG4, NEDD9, NEK7, NEK8, NEXN, NFE2L1, NHERF1, NIPSNAP3A, NKAPL, NKG7, NKX2-5, NKX3-1, NLRC4, NLRP11, NMT2, NNAT, NNT, NOL12, NOL9, NOSTRIN, NOTCH4, NOX1, NPAS1, NPM1, NPM3, NPR3, NPY1R, NPY5R, NQO1, NRG1, NRP2, NSA2, NT5C, NTAN1, NTN1, NTRK2, NTS, NUDT16L1, NUDT18, OGDHL, OGFRL1, OLAH, OPRL1, OPTN, OSBPL1A, OSGIN2, OSTM1, OTUD7A, OTULINL, OXCT1, P2RY12, PACC1, PACSIN3, PAM, PARD6G, PBLD, PCDH19, PCDHB6, PCDHGA2, PCDHGA3, PCDHGA4, PCDHGB4, PCLO, PCMTD1, PCOLCE2, PCP4L1, PDE11A, PDGFD, PDZD2, PDZRN3, PEA15, PELO, PEX5L, PGBD2, PHF21B, PHKB, PHKG2, PHLDB1, PIGB, PIGH, PIK3R1, PIK3R5, PILRA, PINK1, PKD1L1, PKP1, PLA2G4A, PLA2G5, PLA2G7, PLA2R1, PLCXD2, PLEKHG3, PLEKHG5, PLPP1, PLVAP, PLXNB1, PLXND1, PMEPA1, PMF1, PNMA8B, POF1B, POLD3, POLE2, POLR2H, PON2, POPDC1, POPDC3, PPIP5K1, PPP1R36, PQBP1, PRDM6, PRDX3, PRELID3A, PRF1, PRKCE, PRKCH, PRKCQ, PRKX, PRMT6, PROM1, PROX1, PRPF39, PRR18, PRR29, PRR3, PRR33, PRR5L, PRRG1, PRSS27, PRSS3, PRTG, PSAP, PSMG3, PSPN, PTGIR, PTOV1, PTPN11, PTPN21, PTPN3, PTPN7, PTPRB, PTPRCAP, PTPRM, PTTG2, PTX4, QKI, QPCTL, QTRT1, RAB11FIP4, RAB2A, RAB33A, RAB3C, RAB40C, RAB4A, RAB5A, RAB6B, RABL3, RACK1, RALBP1, RAMP1, RANBP3L, RAP1GAP, RAP2A, RAPGEF2, RASA3, RASGEF1B, RASSF1, RASSF3, RASSF4, RAX2, RBM11, RCC1, RCSD1, REDIC1, REEP3, RERGL, RETN, RFTN2, RGS11, RGS5, RHOBTB3, RHOQ, RIMS1, RMDN1, RNASE10, RNASE13, RNASE6, RNASEH2C, RNF11, RNF115, RNF14, RNF141, RNF180, ROCK1, ROM1, RPL10A, RPL12, RPL13, RPL13A, RPL15, RPL18, RPL18A, RPL19, RPL24, RPL26, RPL29, RPL3, RPL31, RPL32, RPL34, RPL35, RPL35A, RPL36, RPL37, RPL41, RPL5, RPL7, RPL7A, RPL8, RPL9, RPS12, RPS13, RPS14, RPS15A, RPS16, RPS19, RPS2, RPS21, RPS23, RPS24, RPS27, RPS27A, RPS3, RPS3A, RPS4X, RPS5, RPS6, RPS6KL1, RPS7, RPS8, RPS9, RPSA, RRM2B, RSPO3, RTL10, RTN4, RUBCNL, S100A14, S1PR1, SACK1B, SACK1F, SAMD3, SAMD4A, SAP30, SARM1, SASH1, SATB2, SAV1, SBF2, SCAPER, SCARB1, SCG5, SCHIP1, SCN1A, SCN3B, SCUBE1, SCUBE2, SDK1, SEC11C, SEC14L1, SEC16B, SEC61A2, SELENOM, SERINC1, SERPINA6, SERPINC1, SESN1, SETD7, SEZ6, SFRP4, SGCB, SGCG, SH3BGR, SH3BGRL2, SH3D19, SH3RF1, SH3TC1, SHC2, SHMT2, SHOC1, SHTN1, SIAE, SIDT1, SIDT2, SIRPB2, SIRPD, SIT1, SIX2, SKAP2, SLAIN2, SLAMF9, SLC10A6, SLC14A2, SLC15A3, SLC15A5, SLC22A12, SLC22A17, SLC24A3, SLC24A4, SLC25A16, SLC2A9, SLC34A2, SLC35A3, SLC35F2, SLC36A1, SLC38A1, SLC38A4, SLC46A2, SLC49A4, SLC61A1, SLC6A19, SLC6A9, SLFNL1, SMAP2, SMCO2, SMIM14, SMIM3, SMKR1, SMOC2, SMTN, SMYD2, SMYD5, SNAPC2, SNCG, SNORC, SNRPD2, SNX18, SNX29, SORBS1, SORT1, SOS2, SOX12, SOX15, SOX17, SOX30, SOX5, SPARC, SPARCL1, SPATA25, SPATA9, SPTA1, SPTB, SPTBN1, SRPX2, SRRT, SRSF6, SSH2, SSPN, SSR2, ST18, ST3GAL5, ST6GALNAC4, STAB2, STAC, STAMBPL1, STARD13, STARD8, STAU2, STC1, STIM1, STK31, STS, STX7, SUSD1, SVIP, SWAP70, SYNC, SYNJ2BP, SYNM, SYNPO, SYTL4, TACC2, TAL1, TAMALIN, TANGO2, TAOK3, TARBP2, TBATA, TBC1D16, TBC1D26, TBC1D31, TBC1D3B, TBC1D4, TBC1D9, TBC1D9B, TBX1, TBX3, TBXAS1, TCEAL2, TCEAL6, TCEANC2, TCF7, TCHH, TCN2, TENM4, TENT4B, TEX26, TFAP4, TFDP2, TFE3, TFEC, TFF3, TGM2, TH, THAP11, THAP7, THBS4, THEMIS2, THG1L, THSD7B, TIE1, TIGD5, TIMP3, TIMP4, TK2, TLCD2, TLCD4, TLDC2, TLE6, TLN1, TLN2, TM4SF19, TM6SF1, TM9SF1, TMCC1, TMCC3, TMCO6, TMEM101, TMEM130, TMEM131L, TMEM144, TMEM182, TMEM184B, TMEM200C, TMEM205, TMEM216, TMEM230, TMEM245, TMEM26, TMEM54, TMEM64, TMEM86B, TMEM97, TMIGD2, TMT1A, TNFRSF13B, TNFRSF21, TNIP1, TNMD, TNS1, TNS3, TOE1, TP53, TPGS2, TPRN, TPST2, TPT1, TRAF2, TRAK1, TRAPPC2L, TRIM28, TRIT1, TRPM2, TSBP1, TSC22D1, TSEN54, TSHZ2, TSPAN11, TSPAN6, TSTD3P, TTC22, TTYH2, TULP4, TXLNB, UBAP1L, UBE2D4, UBE2H, UBR3, UCHL1, UGP2, UNC13B, UPB1, UPK1A, UPK3A, UQCC6, URAD, URGCP, USF3, USP18, USP33, USP51, USP53, UTRN, UVRAG, VARS2, VCF1, VEGFB, VNN1, VOPP1, VSIG2, VWA8, WASF3, WDFY4, WDPCP, WDR41, WDR5, WDR7, WDR81, WDR83, WDR89, WNT7A, WRAP53, XG, YAP1, YJEFN3, YPEL2, YWHAG, ZBED3, ZBTB12, ZBTB16, ZBTB20, ZC3H12D, ZC3H6, ZC3H8, ZDHHC2, ZDHHC3, ZEB1, ZFAND5, ZFHX3, ZFP82, ZFYVE1, ZHX1, ZHX3, ZMYND8, ZNF140, ZNF154, ZNF202, ZNF212, ZNF219, ZNF287, ZNF335, ZNF438, ZNF467, ZNF497, ZNF512B, ZNF541, ZNF579, ZNF653, ZNF660, ZNF667, ZNF691, ZNF692, ZNF696, ZNF713, ZNF74, ZNF750, ZNF771, ZNF784, ZNF786, ZNF830, ZNF837, ZNF853, ZNHIT2, ZSCAN22
Column: 41419_2019_1393_MOESM7_ESM.xls-Dif_Gene_FatvsControl_1_2FC_P0-AccID
Caption: tissue under obese conditions, we performed RNA sequence analysis of omental adipose tissue from **1**  Supplementary Data File 1

Paper: PMC6370809
